Paper: PMC5503540
Gene lists read by software from the paper's tables and supplementary files (Rummagene). Names were converted to human gene symbols, whatever the organism studied; row order is not kept.

Column: oncotarget-08-38389-s002.docx-0-Gene
Caption: case 11–66 DNA panels targeting 143 and 52 genes, respectively, according to manufacturer's instruction (**Appendix Table 1**)
Genes (41): AKT1 ALK AR BRAF CCND1 CDK4 CDK6 CTNNB1 DDR2 EGFR ERBB2 ERBB3 ERBB4 ESR1 FGFR1 FGFR2 FGFR3 FGFR4 GNA11 GNAQ HRAS IDH1 IDH2 JAK1 JAK2 JAK3 KIT KRAS MAP2K1 MAP2K2 MET MTOR MYC MYCN NRAS PDGFRA PIK3CA RAF1 RET ROS1 SMO

Column: oncotarget-08-38389-s002.docx-1-Gene
Caption: case 11–66 DNA panels targeting 143 and 52 genes, respectively, according to manufacturer's instruction (**Appendix Table 1**)
Genes (129): ABL1 ACVRL1 AKT1 ALK APC APEX1 AR ARAF ATM ATP11B BAP1 BCL2L1 BCL9 BIRC2 BIRC3 BRAF BRCA1 BRCA2 BTK CBL CCND1 CCNE1 CD274 CD44 CDH1 CDK4 CDK6 CDKN2A CHEK2 CSF1R CSNK2A1 CTNNB1 DCUN1D1 DDR2 DNMT3A EGFR ERBB2 ERBB3 ERBB4 ESR1 EZH2 FBXW7 FGFR1 FGFR2 FGFR3 FGFR4 FLT3 FOXL2 GAS6 GATA2 GATA3 GNA11 GNAQ GNAS HNF1A HRAS IDH1 IDH2 IFITM3 IGF1R IL6 JAK1 JAK2 JAK3 KDR KIT KNSTRN KRAS MAGOH MAP2K1 MAP2K2 MAPK1 MAX MCL1 MDM2 MDM4 MED12 MET MLH1 MPL MSH2 MTOR MYC MYCL MYCN MYD88 MYO18A NF1 NF2 NOTCH1 NPM1 NRAS PAX5 PDCD1LG2 PDGFRA PIK3CA PIK3R1 PNP PPARG PPP2R1A PTCH1 PTEN PTPN11 RAC1 RAF1 RB1 RET RHEB RHOA RPS6KB1 SF3B1 SMAD4 SMARCB1 SMO SOX2 SPOP SRC STAT3 STK11 TERT TET2 TP53 TSC1 TSC2 U2AF1 VHL WT1 XPO1 ZNF217
